Gene lists read by software from the paper's tables and supplementary files (Rummagene). Names were converted to human gene symbols, whatever the organism studied; row order is not kept.

Genes (172): ACAT1, ADAMTS6, ADAMTSL1, ADGRV1, AFF2, ALKAL1, ALPK3, AP3B1, ARHGDIB, ARMC1, ATP6V0A4, B4GALNT4, BANK1, BOD1L1, BUB1, CA8, CACNA1B, CACNG7, CADM3, CASK, CCDC171, CDH26, CEACAM1, CELA3A, CELSR2, CENPE, CEP20, CFAP47, CFHR5, CHRM1, CHST1, CNGB3, CNTNAP4, CRB1, CRISP2, CRYL1, CSF1R, DENND11, DENND5B, DFFB, DIRAS1, DIRAS3, DNAH17, DNAI2, DNAJC10, ECT2, EEF2, EEF2K, FAM120B, FAM186A, FLG2, FLT3, FRA10AC1, GDF11, GLMN, GPR149, GPR17, GREB1, HIP1R, HJURP, HPS5, IFIT1B, IL5RA, INO80D, IRGQ, JAKMIP3, KCNB2, KCNK5, KCNQ1, KCNQ5, KIAA1217, KIR2DS4, KLHL28, KLHL34, KNCN, LILRA1, LOXL3, LRCH1, LRFN1, LRFN2, LRIG3, LRRIQ1, LRTM2, MAN1A1, MAP7D1, METTL15, METTL25B, MRPL22, MS4A6A, MUC16, MUC2, MYCBP2, MYO18A, MYO1F, MYRF, NET1, NLRP10, NOL7, OR12D2, OR1F1, OR1G1, OR2G2, OR5T3, OR5W2, OXER1, PALB2, PCDH15, PCDHGA5, PCDHGB3, PCDHGB5, PCLO, PCSK7, PDE6B, PHEX, PIK3CB, PITRM1, PLEKHG1, PPP2R2B, PRR14L, PTPRM, RBMX2, RIMS2, RLF, RMP64, RUNDC1, SAFB, SAT1, SCARB1, SCN11A, SCN1A, SCN3A, SGSM1, SH3KBP1, SIDT2, SLC39A3, SLC9A5, SLCO1C1, SLITRK3, SMC1B, SNX18, SP100, SPART, SPINK9, SPRYD4, ST14, SVOP, TFAP2B, TG, THSD7B, TMEM178A, TMEM200B, TNNT3, TOX2, TRPM3, TSPAN1, TTC17, TTN, UBN1, UNC5C, UNC5D, VNN2, VWDE, WAPL, WDR64, XIRP2, ZC3HAV1, ZKSCAN8, ZNF25, ZNF431, ZNF496, ZNF804B, ZNF880
Column: mmc2.xlsx-Final_version-Gene_Name
Caption: was >98.45% (data not shown), and Sanger sequencing confirmed 85% of the called variants (**Table S3**)  Table S3. iPSC De Novo Nonsynonymous SNPs and Sequence Confirmation, Related to Figure 5

Paper: PMC3849250
